Source: Rummagene, which extracts columns of genes from supplementary tables. Genes are given as human symbols even where the study used another organism, and not in the table's order.

Genes (1999): DPF3, TAPBP, ESRP2, OR14J1, CSNK2B, KNL1, RPP21, DEFB124, SPINK4, PRELID1, ASIP, CYP17A1, DNMT3A, ELMO3, DGAT1, TRIM17, USP2, CDX2, WBP1L, PLS1, MEIKIN, TMEM52, RNASEH2A, DPYSL5, SLC25A37, GRAP2, ACAA1, ZFP57, ZCCHC10, RABEP2, SLC25A17, MEI1, PGAP3, IGF1R, CIITA, CCDC32, URAD, TRMT1, MLEC, BMPR2, ERGIC3, CHP1, IKZF3, H2AC1, PBX2, ZFP90, NELFE, IZUMO1, DCXR, VWA5B2, IL6, SLC29A2, MIDEAS, SLC7A6, SDC1, ECE2, SPATA31H1, AMMECR1L, CNPY2, ATOH7, NMRK2, RPS6KB1, MCHR1, CCDC157, ENPP3, NFATC3, RBM4, SSR1, LIF, ZNF311, TSPAN10, DCST1, EDEM3, GPR3, MCTS2, TMED10, EXD1, MAP3K7CL, TNFAIP6, JUND, LSM2, NTHL1, H2AC8, MFRP, ITIH3, DNAJC5G, PTPRN, MMP24, PPP1R10, MST1R, ALDH2, XYLB, ERP29, HLA-DQB1, YPEL2, RABEP1, SHROOM1, USP35, DEFB121, CHST14, LY6G5B, MAPRE1, SMIM29, DNAAF1, TSBP1, FGR, OGFOD2, C12orf43, RNF41, UBXN2A, BAP1, DXO, C2, C1QTNF5, CST3, SLC41A1, ADH1C, CEP89, FNDC4, SERPINF2, SCLY, PYCR1, NIPSNAP2, SEMA3B, LRPAP1, FER1L5, MICB, TET1, ARL2, TRIM40, NFATC2IP, RAB24, LRRC66, H3C8, IL21, HLA-DMB, NEU1, SRMS, SLC16A10, STX12, KCP, CORO7, RPEL1, GPSM3, CYC1, TRIB1, NR0B2, CNIH2, CALB2, MAP3K6, ZNF410, SMU1, CDADC1, USP16, SENP2, TNNC1, AFG1L, SLC35F6, ACO2, FKBP9, IL27, CDK12, IFI30, ZBTB11, NACC1, PPTC7, FGFR4, H2BC5, ACTR1A, ASXL2, CLCN2, IER3, KCTD19, CHCHD2, OST4, PLCE1, NEB, MYD88, CKM, SLC39A8, WDR41, CFAP74, H2AC7, PKD1, SLC4A1AP, STEAP1B, SULT1A2, B9D1, CENPO, POM121L2, DAPK3, LEMD2, MRPL18, MINDY1, HGH1, PITPNM2, SLC6A12, NAA15, HCK, ASB8, MAP4K5, RAD23A, TFDP2, MOV10L1, PAM16, ATAD2B, H2BC3, VARS1, COXFA4L3, PHF1, PRPF3, ARG1, BICRAL, PAIP2, CTSK, H3C7, P4HTM, MAP2, C16orf86, CST8, KIF21B, EVI2A, ABHD1, YIPF3, SLC7A6OS, ZSCAN2, B4GALNT3, CSF2, CHCT1, ODAD2, MROH1, WBP2NL, GSS, SACK1C, ZNF512, CEP57L1, NHERF4, NAB2, LAPTM4A, REM1, UBE2L3, KHK, DDX28, EDC4, OPLAH, CELSR2, MATR3, FAM76A, CNNM4, ASPN, BTN3A3, SH2B1, NUPR1, IFI6, SLC4A3, CDK2AP1, GRAMD1A, ZNHIT2, AHR, DDX41, ANKRD11, ANKRD52, LHX3, ZNF641, WARS1, PPP4R4, NIN, ACMSD, GPX5, DPEP1, LSM4, FAM89B, DHX38, TJAP1, ANKRD39, HTR3E, MAF, H2AC6, SMYD4, GRB7, LY6G6C, SMPD3, SMLR1, LIX1, IHO1, PPM1J, KLHL40, MAD2L1BP, QSOX2, BBS1, PRM1, SESN2, ZYG11B, ITCH, EFNA2, BSN, BCS1L, ZNF778, ATP1A4, ITPR3, IQSEC3, GTF2A1, TM6SF1, TPX2, VASN, UBOX5, RDH12, FAM25C, TEF, ZNF346, HEMGN, IFT81, CES3, PPP1R8, PCYT2, ATF6B, APPBP2, RGS14, PLEKHA4, HEATR4, MED1, TAT, RAD9B, SUPT7L, GSTZ1, EPB41L3, LANCL1, PM20D2, TBL3, SACK1G, HNRNPH3, MTARC2, SLC6A13, AMIGO1, RALY, AHCYL1, TMEM120A, TMEM151A, IFRD2, ST7L, FUT2, COPS2, TERB2, TTLL4, HLA-G, CNNM2, FAAP24, PSORS1C1, ATAT1, SPTBN2, MOG, RIF1, CSF1, GGTLC1, ELK4, HINT1, C3orf18, HM13, EEF1D, ACAD10, NUCKS1, PSORS1C2, METAP1, BLTP1, PHETA1, EYA4, MIEN1, UIMC1, SH2B3, FGF21, DOK7, SLC30A3, H2BC11, STAC2, GMPPB, CASTOR2, YWHAE, C12orf76, IP6K3, HSD17B14, PPIL2, PLG, C4B, HMGA1, NCR3, ABI2, CHADL, ATP6V0D1, GSDMD, ZC3H10, SLC12A4, AHDC1, DMAC2L, NEK4, RASL11B, ACOT4, VPS9D1, RPL24, TRAFD1, H3C1, ADH1B, FGGY, LILRA6, MOV10, NDUFA6, EFR3B, OR2J2, RHD, MYL6, NUDT14, CKS1B, TAP1, NSD1, PIBF1, PNMT, GOSR2, ZBTB40, LPA, CST4, PEA15, DNAL1, ATP2A1, GK5, CTCF, TNF, SAPCD1, GTF2H4, LTN1, ECM1, ZNF598, CALR, UCN, ALAS1, MAP3K19, TUSC2, CHMP1A, ENTPD7, DNPH1, HLA-DOA, AHCY, NPEPPS, ITIH4, RASIP1, ACSF3, LNPEP, LENEP, HLX, SRF, EVI2B, ENTPD6, PTPN14, HECTD4, MIOX, TRIP12, RAPH1, YDJC, HPR, TCHP, SULT1A1, ST8SIA5, CALHM1, COPA, PPDPF, CAMKV, KIF24, AP1G1, PHETA2, CCDC137, COL11A2, BTN2A2, MARK4, TRIM26, DUSP15, MLN, BAHD1, DOK2, HNRNPA3, IFT70A, SREBF2, DUOXA1, SEPTIN14, GFPT1, CAND2, AP2M1, ZC3H7B, ADAMTSL4, FLOT1, ZSCAN12, TAF5, KIF3B, COA5, RPL18, EIF2B5, MRPS17, PLEC, H1-1, FBXO41, SHC1, RILPL2, STK11, MLLT11, GNAT1, HMGN4, ASPSCR1, ENSA, LY6G6F, NDUFC1, ACTR1B, KPNB1, MED9, SLC22A1, FYB1, DISP2, MON1A, VPS18, MRPL49, DMTN, SYT11, RNF26, CTTNBP2NL, RSRP1, PRUNE1, IL13, FCN3, FAU, PRRT1, WNT2B, IL23A, PSMA5, FAM153A, PRKAR1A, RPS2, IRF5, SHC4, IST1, ARRDC3, GNAI2, IRF1, MRTFA, COL25A1, ID1, ANKRD36B, PSMD6, USP4, FOXE1, EXOSC4, ACTN3, WDR5, PLEKHG4, SESN1, COMMD7, FLII, GCDH, OVOL1, THBS3, TSNAXIP1, EFNA1, STAT2, CLK2, GTPBP2, SAMHD1, POLR3H, ZPBP2, SIRT7, TRMT10C, PARP10, H1-7, HSD17B8, EPPK1, ABCB9, TOP6BL, PIGL, CALML6, SFMBT1, GADL1, SOCS1, CD164L2, DDAH2, RNF5, INAVA, PHKG1, INA, PLXDC1, ATXN7L2, HLA-DMA, MUC22, EGR4, RMDN3, IL3, RILP, SNX32, PPP1R13L, ERCC2, VPS51, BTN1A1, PIAS2, STAB1, NEMP1, CCDC134, POLR1H, KDF1, TSPAN9, CLTC, TULP2, RPL41, POLR2D, EIF2B4, NOP58, ZDHHC1, SACK1E, DDX39B, MRPS18A, LEPR, PROB1, GRM4, CTRL, NAALADL1, SCNM1, KBTBD2, ANKRD13A, SNX15, UBE2E3, ADGRV1, NFKBIL1, RIN1, PSMD3, PYGB, CAMK2N2, CD28, FNIP1, PROCR, ACSL6, LEAP2, CCNT2, UQCRQ, BNC2, ZBTB47, CERS2, FNDC3A, RAB25, NKX2-4, NARS2, C3orf62, CST9, ADPGK, NBEAL1, DLEU7, MUCL3, CRK, GALK2, FAM178B, RPAIN, DEXI, NPAS4, NUTF2, FASTKD5, CFL1, P4HB, ITGB3, TCF19, FAM219A, RHOV, RFX5, POM121C, AVP, SLC22A4, ACOT1, MPV17, SUOX, OBSL1, ALMS1, TTLL9, PATL2, PFN3, TRIM14, GLTP, MYO1C, DIO2, OR2I1, EFNA4, RAB29, KLHL29, FAM177A1, IER3IP1, SMAD3, ALPK3, RHOA, SLC22A2, LILRB5, ELOA2, THRA, VCAN, ATP1B3, GPR61, MUSTN1, CENPT, TRIM39, ARPC3, ARL16, TP53INP2, A1CF, TRIM10, FGF7, PSMB10, NAA25, VWA3B, ARRDC2, EFCAB13, CFB, OSMR, IQCN, PSPH, CS, SLC60A1, DNPEP, PRR7, HLA-DQB2, ZNF687, PANX2, POLR1C, DRG2, TAF12, TRH, PPP1CC, SLC25A16, CSDC2, THADA, ARL5C, KCTD21, CYB561D2, P2RX7, MAFG, PNLDC1, MIEF2, OGN, HEATR6, CAD, ANKRD36, SLC60A2, TBX2, C16orf46, LTB, GCHFR, CDSN, BAMBI, FLAD1, PRMT7, ABHD12, DOK3, SLC9A5, SLC25A20, SEC11A, PPM1M, DNAJC17, ERBB2, SYF2, LYL1, OSTM1, NUP88, SEMA4C, SPPL3, SLC39A5, CDC42EP2, TMEM131, ZFP3, ACTG1, DUS2, PPP1R15A, NANS, GPATCH3, NPM2, DAND5, KIFC1, SDF2L1, DUSP11, CEP250, CA11, H2AC12, PHF7, HLA-DOB, FOXO3B, RICTOR, EMILIN1, SRSF9, HSPA4, LAMTOR2, QRICH1, HS3ST6, AFG2B, FUT1, PPP6R2, LSMEM2, MTMR3, ADAM15, ZNF232, NDUFS4, CES4A, FAM227B, CACNA1D, GLIS2, ESPNL, LAT, HSPA1B, ARG2, NDUFB10, UNCX, RCBTB1, ZMAT5, CCDC121, OR10C1, TBX21, TNFRSF13C, C15orf62, SAP130, TM7SF2, THEMIS2, WDR12, ZDHHC24, GCSH, CD93, MYO15A, EHMT2, MYO6, ILKAP, H2BC9, RPL3L, BNIPL, TARS2, TLDC2, ACTG2, FOXO3, RIPOR1, SENP7, PRRC2A, CCDC63, ANXA9, TCAP, RAB42, SLC8A1, PDX1, ABCC1, LRIG2, GZF1, HGFAC, KMT5A, GPN2, CCHCR1, PRSS3, TFAM, RAC3, PTPN2, SLC22A14, VPS52, IFT172, DAXX, DNAJC18, CAPZA1, ARL6IP4, GON4L, PDLIM4, ADAD1, WDR46, DUS1L, RGL2, H2BC12, PDGFC, TNPO3, SNAPC4, LGMN, SNRNP35, HLA-C, IBTK, SLC47A2, AMOTL2, KRTCAP3, DEFB119, USP19, DRC3, SNU13, TRNP1, PRORP, SPDYC, HORMAD1, GDF9, TAC3, PSMB4, SPATA33, DNAJB7, ACADL, TMEM116, FAM117B, H2AC16, TLCD2, DPEP2, ACOXL, DPP3, GID4, GADD45GIP1, PIGU, ANKRD18B, SEMA3F, ARHGAP33, RPS26, COL5A2, PTAFR, KLC3, ICA1L, SYPL2, DHRS9, RREB1, STRIP1, NOL8, SLC5A6, COX5B, MLNR, PACC1, OR2B6, RHCE, C2orf78, GSDMA, ALDH3A2, RASD1, DLL4, TRMO, PI4KB, FBXL20, SCN1B, AGPAT4, PELI3, ALX3, DBP, SPG7, TIGD5, H1-3, APOC2, ZNRD2, RPA2, SLC22A13, RSPH9, CENPN, GRAP, PHACTR4, CUX2, UBD, REEP3, LTBP3, CHPF, GPN1, COL3A1, MKRN2, NUDC, PHF11, H4C1, APOM, CENPX, HGS, YIF1A, CD19, DGKA, PARD6A, MYPN, RUSC1, NT5DC2, FOXO6, SERPINF1, RPRD2, NTN5, PSKH1, SMYD2, UBA7, NEUROD2, DNMBP, DESI1, NXT1, PPARG, XPNPEP3, MSTO1, H4C4, PSRC1, LST1, RRAD, NENF, TOB2, PGC, IFI27, PPT2, EPN2, MAP3K4, RBKS, OIP5, APMAP, ADAMTSL3, BAG6, EHBP1L1, VPS72, C2orf92, RBM4B, MSRB1, AS3MT, EIF6, BRD2, CCT6A, DHX16, COX4I2, SLC16A1, ZFPL1, NEFH, NUDT3, PRM2, ZNF337, IKZF4, NINL, EEF2, SENP1, ARL3, CDCA5, TRIM46, CPNE7, CCAR1, CENPM, HORMAD2, TCTN1, ADSL, CYP2D6, ADH5, B4GALT1, LRRC36, KIF3C, ADH4, EXOG, MCCD1, SPNS1, RNF39, STIMATE, BRD3OS, CIAO2B, RNF112, ALG3, HHATL, ATRAID, SPRED2, SLC28A2, DSN1, NUCB1, HTR3D, WASF2, FOXS1, FKBPL, NOTUM, MSH5, CDH20, NUSAP1, CCDC116, PABIR1, NR1D1, SLA2, DEFB123, KANSL1L, TCP1, CCT8, CABP1, GMEB1, IGF2R, IP6K1, BTN2A1, MAPKAPK5, KCNK3, RPS10, UBE2F, AGBL5, HELZ2, CEP128, ARID1A, IARS1, TENT5A, POLR1G, TM9SF4, GPX1, SLC17A4, H4C12, GAB2, ALDH1L1, SPIRE2, PRR30, FSCN2, CALHM3, DTNB, PPP1R18, P2RX4, ETS1, PYGO2, CATSPERH, CARMIL2, BLOC1S6, ZAP70, RAB26, TCTA, ACYP1, ARHGEF33, SCGN, SQOR, EFNA3, DUOX1, ITIH1, ZC3H3, ARL11, PPP1R3A, MCAM, SHISAL2A, UNC50, TAP2, PM20D1, ABCC10, PSMD2, ACOT2, MRPL11, DAP3, ERBB3, CCDC87, TUFM, TRIM15, GBA1, OR5V1, GABBR1, SLC5A10, OR2W1, H2BC15, MYH7B, RSRC2, CES2, RUFY2, C6orf47, TRIM54, H2AC11, MEX3A, MED24, SLC17A3, LRP2, SPCS1, SMARCC2, CEP97, PRODH2, BACH1, OR12D2, TBX4, XRN2, NAPB, PPP1R14D, ZFYVE26, ATXN1L, H4C9, DNAJA3, BRMS1, SEMA6C, NOTCH4, SLC25A47, ECM2, MROH6, BORCS7, ZBTB12, ASIC4, ATMIN, MPHOSPH9, SNX17, RPL21, NIPSNAP1, JPH1, GPS1, PRPF8, SUMO1, PTK6, CTSF, NRBP1, DPM3, C1QBP, TUBB, ENKD1, RFNG, CUTA, TAFA3, CCS, DCUN1D4, SMPDL3B, IMPDH2, DNAH1, GPR12, CTSS, ASCC2, TMEM198, NCOA6, CCM2L, RFLNA, VWA7, RAI1, INKA1, OXT, SEPTIN3, KATNAL2, NUDT2, CNNM3, TMOD4, PLA2G15, UHRF2, XRCC6, SCX, COQ10A, ICAM1, GTF2IRD2, RBM6, VIL1, SURF6, SYTL1, PTRHD1, GINS1, TTBK1, ECSCR, BICC1, NOXRED1, TRNAU1AP, GFOD2, TSHR, LIPH, PIP5K1B, TPRKB, SBF1, SGSM3, ALDH3A1, FHOD1, EGFL8, CNGA3, SLC22A3, HYAL3, OR10AD1, ARIH2, ADM2, VGLL3, ELL, HMCN2, IGFBP5, XPO7, NCOA1, PIK3R2, SLC7A9, MTRFR, ZNF19, H1-5, ETV6, KPNA3, KRTCAP2, HLA-DPB1, WDR83, EIF3C, PFKM, DALRD3, XPO5, CHST4, UBQLN4, GRK7, LRRC73, UQCC1, DENND6B, C20orf173, CLIC1, FLT3, PKD2L1, NAGA, CARMIL1, PA2G4, HIGD2B, SCRT1, PNMA1, BCL2L11, MZB1, KCNK7, RNF10, HDHD2, ABCC5, OR2J3, DNMT3B, OR11A1, MDH2, SMDT1, HEMK1, EFL1, RAB5B, RPUSD2, CSTL1, GCKR, POLA2, ARSG, SLC38A3, RIMBP3C, GATM, UBAP2, USP37, RXFP4, USP32, ATXN2L, SEMA3G, H4C5, PGF, FST, ZBTB7A, NCS1, SPDEF, ZSCAN31, FDPS, DVL3, OBSCN, ALYREF, RHPN2, SLC22A5, ABCF3, HYAL1, FAM222A, TGFBR2, TCF20, RPRML, CHAC1, TAF4, LILRB2, SSTR4, CYB561D1, PRKCD, NRBF2, PHF5A, KIRREL2, WIPI1, KLHL30, ABO, LY6G5C, ATXN7, HP, SHISA8, PFDN6, ATPAF2, SETDB2, MAN2B1, AGPAT1, HLA-E, SPATC1, TMEM214, THBD, MUC1, PRKAG3, CUTC, MED18, CST11, H1-6, CAGE1, PKLR, FADD, ETNPPL, MPIG6B, IPPK, NRBP2, RFT1, EDEM2, RNF25, PEX19, ACVR2B, DGKB, LCAT, DLG1, ANP32B, SLC30A4, RING1, PPP1R11, BPIFB2, TRIM69, RILPL1, SRSF12, RBX1, THOC5, NRM, RXRB, POGZ, SPHK2, STAMBP, ST13, FRMPD2, ARMC2, IER2, GPN3, DBN1, CCDC77, SREBF1, SYNGR3, SCARF1, PDILT, KCNN1, NMB, THAP11, CST5, TENT5C, TSPAN3, LAMB2, GPR17, REV3L, BABAM2, VTI1B, AMT, TMED8, RNLS, UQCC5, MAS1, CGREF1, PREB, LIPJ, POFUT1, USP46, UBAP1, SFN, GTF3C2, TRIM38, ACD, CDC42SE2, ALKBH5, CAPN1, TMEM41A, NICN1, SPATA24, PPARGC1A, POMC, ZKSCAN3, SFTA2, SENP6, KCNQ2, CREB5, INHA, SUMF2, GABPB2, NPIPB9, B3GALT4, MYL4, RAF1, MDC1, NKX2-2, LRRC45, SBNO2, ACSS1, ABHD16A, TNP2, CBL, CSF3, EFEMP1, MTARC1, TIPE2, DPEP3, TRPV4, MACO1, PPM1D, CST2, SHF, LMAN2, RHOC, LMNA, B4GAT1, GLT8D1, ZC2HC1C, ZNF142, IFNG, EYA3, PRSS16, RAB1B, RPH3A, SORT1, TBL1XR1, IFI27L2, TRPC1, RPL32, GPX6, NISCH, ZNF594, OR2H2, RAD50, BRD3, CAB39L, NOL4L, SCIMP, FARSA, TSC2, TPPP3, SNX3, ATP5MK, MRPL33, SPINT1, COX15, SLC45A3, UNC119B, GNAI3, BCAS3, PAN2, PIGV, RCC1, CDK10, RPS9, UBE2D1, SPATA2L, DHX40, MFAP4, PMF1, CACNA1S, PRM3, ZMYND10, CNOT9, OXLD1, PKD1L3, NF1, TOP3A, ZBTB7B, HVCN1, FAM216A, TXNL4B, ATP9B, MARVELD3, SLC23A1, H3C4, MAMSTR, NHERF2, MAP1LC3A, PCNP, MCL1, FOXA2, ERCC1, NAPRT, EEF1A2, E2F4, HCN3, STARD3, IL4, GPAA1, GGT7, ATP2A2, CWH43, SLC39A7, PSMA6, NAT8, SGF29, UBE2R2, SNRPC, FBXO36, SMIM45, PRRX1, PSMB8, ELF2, PTPN11, POMT2, USP12, KDM5A, NABP2, PCGF6, SCAMP3, RGS12, HLA-DPA1, SAMD15, HLA-B, SERPINA1, H2BC26, SOS1, CTIF, PDRG1, SETDB1, DEFB118, PTRH2, HMG20A, ANO1, RIT1, ESYT1, UMOD, SCN5A, C9, MXD3, VEGFA, L3MBTL2, NCOR1, SPDYE5, MED23, OSM, SFXN2, CARF, PRDX2, STK35, PPM1G, PAQR6, H2AC4, XPO1, SLC17A1, ATP5IF1, CRIP3, PDCD11, ATR, ZFP36L2, NPW, MTCL2, KIAA2012, YY1AP1, PNRC1, ACTR2, PPP2R3C, ACAT2, CASQ1, DTWD1, ORMDL3, ABCF1, CCDC13, BTN3A2, KLF4, WDR82, MAPK11, RPL6, SLC47A1, APOC4, ERFE, BGLAP, RAPGEF6, CYP27A1, FGF17, CA4, DYNLRB1, HSPA1A, UQCR10, WHR1, SERTAD2, NT5C3A, TRIM11, IL12RB1, HSD11B2, RAB11FIP4, SKIC2, FAM193B, GNB1, EIF4E, MMP24OS, CIMIP7, DES, PBRM1, MPV17L2, CLEC16A, MRPS18B, SPEG, MYL1, ARNT, MAPK12, POR, GRK6, RANGAP1, RNFT1, TET2, FSD2, CDKL1, NR2E1, BCL2L1, WDR33, C6orf15, PMFBP1, ZNF513, NUPR2, UQCC2, TWF2, CLIP1, JMJD1C, YTHDF2, RPE, NUMB, PRMT6, TMEM50A, ANAPC11, PPP1R1B, GLYCTK, VARS2, NEK9, FLT1, ATCAY, TBC1D10A, SACK1F, ADCY3, TRIM31, TMEM40, TENT5B, APEH, CHD2, GPANK1, KIF3A, PEMT, C1orf56, NDUFS7, H4C3, KLHDC8B, NLRX1, DHODH, IL2, CST7, PAN3, TRAF7, RBM5, ABT1, PIP5K1A, SERPINA6, SLC68A1, LYSMD1, SCYL1, RASL11A, MGAT4A, TRAIP, PHLPP2, ZDHHC18, FANCA, SLC25A28, RNF123, LILRB3, FZD7, NDUFAF3, MYADML2, SLC17A2, RTBDN, ENTREP3, SYNDIG1, VMP1, TMEM222, PDLIM7, XKR8, STOX1, DUOX2, MGARP, UNC80, OMG, KLC2, PMM1, RIOX1, PLAGL2, UBL4B, KIZ, WTAP, TLR9, YY1, INO80, NPHS1, LIMS2, NPRL2, FAAP100, ACADS, DERL2, NPLOC4, GOLGA6L4, CYP20A1, CABP7, MYL2, FKBP8, VPS37B, LTA, VPS29, MAST3, MICA, GSDMB, AIF1, WAC, ARHGEF2, COQ5, RAMP1, ZSCAN23, RIN3, BCAT2, PDE8B, DLK1, H2AC14, P4HA2, TNRC6B, MAPK7, DPEP2NB, C4A, MYBPHL, NOCT, PMEL, C18orf63, AGRP, GMPPA, SYCE2, RBM14, NEURL1, SOWAHA, RAD51, NPIPB8, WDR75, ZNF318, DPF2, NCF1, ERVMER34-1, INPP4A, RASSF1, TDRD12, CBLB, H4C8, SLC38A8, PMVK, NFATC1, HFE, PPP2R5A, PPA2, RWDD2B, FRMD8, MRPL12, ACOT6, PITPNA, GFER, FNDC11, OR2H1, ZNF592, NDRG3, EBPL, ATP6V1G2, EP300, CCDC184, LDLRAP1, RAB3A, GLDC, ZFYVE19, NT5C2, GRINA, DCAF12, AGER, ARL15, CACNB1, HNF1A, POP5, ASH1L, CD248, CYB5A, GOLPH3L, PSMD4, CPS1, WDR73, RDH11, RPS18, XKR7, MAF1, PLXNB2, HYAL2, STK36, CXCR5, DCST2, GNL1, SLC34A1, STYXL1, WDR6, SYVN1, MUC21, KNTC1, WNT6, SOD2, PGPEP1, SHARPIN, H2BC1, FILIP1, MAS1L, BRAP, ANAPC7, CST9L, HLA-F, LY6G6D, ZBTB22, ZNF276, MST1, SGCB, EIF2S2, CCDC71, HSF1, ZNF322, LLGL1, VSX1, NFE2L2, ANKRD23, LMAN2L, ABCC2, NF2, SLC25A45, LRRC3C, HSPA1L, F12, DLK2, RPL19, PIAS4, NKTR, GNL3, PBXIP1, MAST1, DHX33, MYLK2, DAG1, SECISBP2L, SLC25A29, GTF2I, STX10, RP9, GMEB2, SSR2, ANXA4, C6orf136, TBKBP1, EPB41L2, H3C6, RESP18, DNASE2, SLC44A4, ACSS2, PSMB9, SCAND3, TCF23, XRN1, TNXB, SOS2, OASL, KHDC4, ZCCHC8, MYL6B, PDE6G, SIM1, SETD7, TRPC4AP, DCAF8, BTN3A1, RPS12, SLC22A7, SPDYE12, TUBD1, EIF4G1, H2BC14, IL5, DAB2, HLA-DQA2, POU5F1, CENPP, APLP1, SORD, ERAP2, SYNGAP1, TOM1L2, TNP1, PRR3, USP6, L3MBTL3, WDR25, AFF4, DIO3, ATXN2, KLF1, DYNLL1, H1-4, POLH, ZNF713, KY, IGF2BP2, NFIX, ZNF23, OMD, SLC25A10, RANBP10, DDR1, PLCD4, TIGD3, WDR97, GIT2, WDR81, FAM20A, RNF151, HOOK2, DNAJC8, CST1, CUL9, SEPTIN8, H1-2, RMI2, CDHR4, EIF2B2, CDC42SE1, ILRUN, PACSIN1, PDE4C, NRN1L, CENPF, SELENBP1, HLA-A, SLC28A1, PAX1, C20orf203, EFCAB8, SAC3D1, MLH3, ZNF821, SLC50A1, MAPRE3, CDK2, DUOXA2, STK11IP, SBNO1, CALHM2, LYRM7, RPL13, CYP21A2
Column: 13293_2026_973_MOESM2_ESM.xlsb-Table_S7-Unnamed_1

Genes (881): RANBP3L, OR2J2, MEIKIN, BMPR2, SORT1, TFAP4, DEFB123, ZBTB12, NFIX, GADL1, ARID1A, NHERF2, POM121L2, H4C8, HLA-A, LIPH, MIEN1, NPAS4, GFER, LY6G5C, TCTA, DUOX1, TUBB, ASIC4, CDK10, GMPPA, SLC30A3, SLC47A1, PPP1R15A, VSX1, MACO1, AFG2B, PPM1D, DBP, PSMA5, ZC3H7B, THBD, H2BC10, PTAFR, NR0B2, MED1, CST9, TTLL9, POLH, CYP17A1, ADAD1, MAD2L1BP, H2BC6, NRBP1, SLC6A12, DEFB119, SREBF2, KLF1, TAF12, RHD, DNASE2, PHETA1, USP4, SLC5A6, RNLS, NELFE, HEATR4, BRD3, GTF2IRD2, TAFA3, PSRC1, LPA, KPNB1, SLC22A4, CHCHD2, SCN5A, MICA, GCDH, TSC2, ZDHHC18, KMT5A, RALY, PTPN11, ELF2, NOL4L, RHOA, CST5, PRELID1, GPX1, TBL3, WDR81, CSDC2, SLC41A1, UBE2R2, EIF2S2, CSF2, DEFB121, PSPH, MAN2B1, PPP1R11, H3C7, RPL6, CUX2, TMEM198, GPANK1, ATRAID, C2, SMU1, PHKG1, OR2J3, HCK, PDLIM4, GZF1, SLC25A47, MEI1, SLC7A6, CA11, KANSL1L, HECTD4, FARSA, PDE8B, APOM, USP35, TENT5A, MST1, EGR4, SLC22A3, H2BC5, DPF2, HLA-G, IKZF4, WDR97, H3C8, CLEC16A, NCOA6, POLA2, CDK12, DLK2, UQCC1, SPG11, NCR3, CST1, ARNT, LMAN2, NPW, SOWAHA, SLC34A1, MSRB1, NUMB, SLC45A3, NRBF2, HMGN4, DAG1, GINS1, OGFOD2, REV3L, TCF23, IL5, PRSS3, ADSL, MYO15A, ST7L, NOP58, ATMIN, EDEM2, SLC30A4, DTWD1, DDAH2, PPA2, RHOC, DAND5, NT5C2, GSDMC, SYF2, NFE2L2, SSTR4, DNAL1, KDM5A, HINT1, LSM4, DEFB118, CDC42EP2, SLC60A2, TRNAU1AP, PDLIM7, MAPKAPK5, SFTA2, MAP3K7CL, BTN2A2, ANKRD11, FUT2, H4C1, SAC3D1, CATSPERH, MUCL3, RNF41, FLT3, APMAP, LY6G6F, EIF2B4, BRD3OS, CIITA, PLG, RBM4B, SUMF2, PFN3, COMMD7, RNF123, ETNPPL, CAPN1, AP1G1, GGT7, IL2, TIGD3, ZNF513, ZBTB7B, H2BC4, POU5F1, DHODH, HFE, PIK3R2, FGF21, ANXA9, GPX6, GALK2, PDE4C, C12orf43, MYL6B, SPPL3, MPHOSPH9, ENSA, TCF19, CST11, SRMS, MCL1, PARP10, SCGN, ACSS2, DBN1, DAB2, MINDY1, NAA15, ZNRD2, CPNE7, MAS1, BTN3A3, FNDC3A, QSOX2, OASL, DRC3, SERPINF1, XKR7, EIF6, GRB7, MAP1LC3A, BTN2A1, LEAP2, MYH7B, CERS2, TNF, TRIM39, ABI2, RPS2, ICA1L, SYCE2, LST1, SLC16A10, CDCA5, SETDB1, PIGU, USP19, MRPL49, CSTL1, CCS, SLC22A7, TNRC6B, UBE2L3, ARL2, TPRKB, PAX1, LRRC73, TRMT1, CAPZA1, RNF39, DCST1, HLA-B, PMFBP1, PRKAR1A, CAB39L, GTF2H4, ATP1B3, NUDC, MROH1, FNDC4, SMPD3, SGSM3, B4GALNT3, PHLPP2, FGFR4, ATAT1, STIMATE, MAST3, POLR1C, SYNDIG1, ZNF713, TSPAN9, SPEG, PELI3, PPM1J, DIO2, MMP24, REEP3, CDADC1, TRIM31, SUMO1, SLC5A10, CST4, NBEAL1, PLEC, GTPBP2, LSM2, HSPA1L, CST8, FAM89B, FGF7, ATP9B, DLL4, RTBDN, ARL15, SESN2, AIF1, BCL2L1, LYRM7, RBM14, BCAS3, LTA, PSORS1C1, H2BC3, AHR, NOCT, HSD17B14, MAF1, BCAT2, LYL1, RPL3L, H2AC16, TBL2, PPP1CC, ACVR2B, DDX50, FZD9, GADD45GIP1, RAD50, UNC80, PRR3, BAZ1B, RABEP1, APEH, TRIM69, FLII, CALHM2, IQCN, ZCCHC10, TRAF7, CYB5A, SHROOM1, PRUNE1, LNPEP, MLNR, CUL9, CDSN, SH2B3, USP16, EXD1, SHF, DHX16, TAT, LRRC3C, NEUROD2, STAC2, EXOG, OGN, MAPK7, ACAD10, CCDC116, ARSG, KIF3B, SMARCC2, RAPGEF6, MSH5, CHST4, DNMT3B, BAG6, SERPINF2, SKIC2, CTXND2, RPL19, PIGV, DNPH1, H2BC9, VARS1, DPF3, CCNT2, RICTOR, TRIM15, IL12RB1, SMAD3, SRSF12, IL4, NEU1, ENTPD6, CTSK, TJAP1, EYA4, RGS14, ALKBH5, IGF2R, CELSR2, CPS1, FZD7, FBXL20, SACK1G, ZNF598, CDK2AP1, FOXO3, MDC1, CARF, MRTFA, LRP2, ZDHHC24, TERB2, PMM1, ENPP3, CCM2L, LY6G5B, RAB3A, FOXA2, KDF1, ITIH4, DUOXA2, SYVN1, NTN5, NDUFB10, PA2G4, CDH15, PLA2G15, ZNF318, FUT1, GDF9, TFDP2, RPP21, IL13, B9D1, KRTCAP3, ACOT1, ERP29, NFATC3, TBX2, PSORS1C2, POFUT1, ERBB2, MMP24OS, VMP1, ACSF3, H1-4, SPTBN2, IRF1, SPDYE12, RIN3, SLC25A29, ACADS, H1-1, NDUFC1, ZNHIT2, DPP3, SNX17, FAM227B, SLC28A2, STARD3, RNFT1, NSD1, IKZF3, CYP20A1, FLAD1, MTRFR, DEFB124, VWA7, ALDH2, OPLAH, F12, TBX4, H2BC11, PLEKHA4, MICB, MFAP4, BTN3A1, DDX41, PROCR, PLAGL2, CRIP3, BAMBI, GCKR, KIF3A, RREB1, RPH3A, YY1, NXT1, L3MBTL2, PPARGC1A, DUOX2, H2AC6, ATPAF2, WDR25, LLGL1, LY6G6D, SYNGR3, XRCC6, MYL1, MYBPHL, NABP2, OVOL1, ABHD16A, SPDYC, MLEC, PPTC7, LTB, MRPS18A, GRK6, GCSH, HPR, BSN, AMOTL2, BNIPL, UQCC5, PPP1R1B, MYL2, CDK2, DUOXA1, NICN1, TRIM40, HS3ST6, HVCN1, USP12, KCTD21, HNF1A, SLC22A1, SACK1C, CST2, TFAM, IARS1, ZC3H10, IFT172, PRR30, PATL2, ADAM15, DUSP11, EFCAB13, CHADL, TMEM116, H4C3, SSR1, SLC6A13, TRIM26, DHX38, FAU, ITCH, RNF112, SLC29A2, IL3, B4GALT1, GAB2, CCDC87, UNC119B, ABHD1, SLC25A45, ECM2, HMCN2, DES, IL21, CCDC77, SCX, CACNB1, DYNLRB1, SPATA31H1, ACOXL, BCL2L11, PRPF8, CLTC, MRPS18B, TRPC4AP, GNL1, KIAA2012, RPE, POLR3H, NPEPPS, RAB24, SLC17A1, MPV17L2, DCAF12, PRR7, RAB29, PNMT, VARS2, FAM193B, CLIC1, MED23, GSDMB, GOLPH3L, SLC22A5, SAPCD1, BLOC1S6, NUP88, DRG2, MOV10, H1-6, ACOT2, C6orf15, SNX15, TOP6BL, CASTOR2, SFMBT1, ANKRD52, H1-3, SEPTIN14, FRMD8, BLTP1, ACSL6, BORCS7, NUPR2, DPEP1, WDR12, ACSS1, RPL41, TTBK1, P4HTM, CDH20, NKX2-2, MAPRE1, MPV17, TRAFD1, GGTLC1, NADK2, ZNF322, AMT, PPP1R18, PHACTR4, ATXN2, ESRP2, ELK4, GPATCH3, RNASEH2A, CHCT1, GTF2I, NIPSNAP2, RAPH1, HSPA1A, SYPL2, NAA25, EVI2B, ACTN3, CCT6A, MYL6, ZNF346, GSDMA, INO80, MAMSTR, ARL6IP4, ERBB3, PREB, TULP2, TRIM38, WDR83, ERCC2, SCYL1, GPN2, IST1, INA, PRRC2A, CCHCR1, TET2, CSF1, CNNM2, LY6G6C, SLC7A6OS, YDJC, DNAJC5G, NARS2, ATP5IF1, ALMS1, SLC17A4, CTSS, ADAMTSL4, NAALADL1, TRIR, TRIM54, JMJD1C, PRMT7, FAM153A, RAB42, RIMBP3C, RPS26, WDR83OS, NUCKS1, MYPN, RSPH9, GID4, TMEM50A, TENT5B, SLC22A2, TM7SF2, NAPB, OBSL1, ACOT4, SPINK4, RPS6KB1, TCTN1, NINL, NF1, RBM4, HOOK2, SNU13, RIOX1, BTN3A2, POLR1H, TET1, FAM117B, CAD, RCC1, ABCF1, MLXIPL, SLC17A3, LTBP3, C16orf46, HP, RASIP1, MGARP, EVI2A, OMD, CST9L, PAN3, AHCYL1, PPP1R3A, LHX3, DMAC2L, JUND, IZUMO1, KATNAL2, VPS51, RSRP1, CARMIL1, HNRNPA3, WIPI1, MRPL11, LENEP, PLEKHN1, PRDX2, SLC17A2, H3C6, H2AC4, C9, TGFBR2, KLC3, GATM, TUBD1, GRINA, ZPBP2, FYB1, TCAP, IFI30, ABCC10, AFF4, ALDH1L1, RAI1, TRIM10, TOM1L2, HSPA1B, GTF3C2, MARVELD3, TPX2, PGAP3, ARG1, COXFA4L3, STOX1, DNAJC8, SREBF1, GSS, SBNO1, ITIH1, SQOR, TRNP1, PKD1L3, EEF1A2, ACOT6, HLA-C, C20orf203, CCDC63, SORD, ACADL, C6orf47, TP53INP2, ORMDL3, TM9SF4, ASIP, USP32, PBRM1, FLOT1, PDRG1, SENP2, NFATC1, PPM1G, MXD3, H3C1, CGREF1, TLCD2, CAGE1, XYLB, BTN1A1, NTHL1, RNF151, MUC22, REM1, UCN, FNIP1, PDGFC, MRPS17, RHCE, PTRH2, RAB26, FBXO41, LANCL1, ATXN1L, MED18, HORMAD1, ESYT1, NAT8, CCT8, WNT2B, RAD23A, BEST2, DCST2, CSNK2B, SEPTIN8, ZNF311, ZNF337, NT5DC2, DESI1, VPS37D, CHAC1, PPP1R10, SFN, MIEF2, CABP1, MPIG6B, H1-2, P4HA2, CD93, AHCY, MAST1, BBS1, TRIB1, ITIH3, CTSF, SERPINA1, DHRS9, BCL7B, RANGAP1, WARS1, WDR41, GET3, TXNL4B, BRAP, OR2W1, SLC39A5, ZNF276, MUSTN1, CHPF, KIZ, ZFPL1, CST3, ASPN, MUC21, CALR, DEXI, C1QBP, HELZ2, RILPL2
Column: 13293_2026_973_MOESM2_ESM.xlsb-Table_S7-Unnamed_15

Genes (877): CGREF1, PPM1D, XKR7, WDR97, TOM1L2, SCX, SFTA2, TULP2, FZD9, RAB24, DPF3, ORMDL3, SPTBN2, LENEP, PHETA1, VWA7, CDK10, SLC30A4, PAN3, RPL19, ARL6IP4, ELK4, SLC25A29, H3C6, CST3, MEIKIN, RPP21, PRR7, ACOT4, RBM14, HSD17B14, NDUFC1, POFUT1, PDLIM7, ACSL6, CIITA, MUC21, MYH7B, TAFA3, ACSS1, PROCR, C1QBP, CABP1, CCDC116, LYRM7, FBXO41, HPR, IARS1, PNMT, MSRB1, TRNAU1AP, SLC45A3, CHADL, TFAP4, SUMO1, CA11, SCGN, SETDB1, ADSL, TMEM116, SPEG, B4GALT1, TRIM39, RANBP3L, TBX2, CSTL1, EVI2B, KLF1, ACSF3, AIF1, NABP2, PRSS3, CST11, KIF3A, APMAP, ADAD1, VPS37D, ZNRD2, SPG11, LY6G6C, ATRAID, DDAH2, DEFB124, CST9L, MDC1, ARG1, CDC42EP2, ESRP2, MLNR, SBNO1, ERBB3, GADL1, CTSK, CYB5A, PRUNE1, SACK1G, SH2B3, NPAS4, L3MBTL2, SERPINF2, GINS1, RPL41, CCHCR1, CSDC2, BSN, IKZF3, WDR81, SSTR4, NEUROD2, SPPL3, STARD3, NUP88, LANCL1, ERP29, RPL6, PDE4C, SLC16A10, RNF123, PPP1CC, CALR, GPN2, SAPCD1, SLC34A1, APEH, MED23, MSH5, CHAC1, HINT1, MEI1, LYL1, DLK2, TPRKB, C6orf15, CASTOR2, FGFR4, SOWAHA, MCL1, SLC5A6, JUND, BTN2A1, CLEC16A, MFAP4, LTBP3, MYO15A, MAST1, PPP1R15A, GATM, TSC2, GALK2, RPS6KB1, DNAJC5G, DAB2, GTF2IRD2, RNF41, H4C3, MED1, RNASEH2A, MUSTN1, NOP58, NFIX, RNLS, H1-3, LTA, DUOXA2, ANXA9, HNF1A, TGFBR2, PPP1R3A, PGAP3, VMP1, SNX15, SPDYE12, RAPGEF6, MIEN1, SLC7A6OS, NAPB, PPARGC1A, FAM193B, CSNK2B, POLA2, IQCN, HMGN4, CDK12, ZNF598, CDK2, ARID1A, GCSH, RHOC, FAM153A, HECTD4, BTN3A1, CCNT2, NAALADL1, EGR4, UQCC5, KIZ, RAB29, PLAGL2, HLA-B, PMFBP1, RNFT1, DHX38, SESN2, PBRM1, SLC7A6, IRF1, PPA2, NBEAL1, DLL4, ACOT2, CTSF, NAA25, MPV17, CDH15, PPTC7, RPS2, HVCN1, HOOK2, FBXL20, NUDC, SYVN1, PIGV, TPX2, PARP10, CARF, RANGAP1, GPX6, OR2J3, VARS2, HSPA1A, POLH, TCTA, GMPPA, FOXA2, DNASE2, PREB, PPM1J, RNF112, AHCY, RILPL2, PLEKHA4, NXT1, MRPL49, TCF19, BAMBI, ZC3H10, REEP3, HELZ2, CSF1, HLA-G, H2AC4, ATMIN, LHX3, BAG6, VSX1, DNPH1, YY1, RNF151, BCL2L11, REV3L, GID4, GRINA, AFG2B, HLA-A, ZNF713, ANKRD52, FAM227B, DHX16, DPP3, PDGFC, BRD3OS, ABCF1, RREB1, IL5, PLEKHN1, LLGL1, GPATCH3, LPA, CDCA5, OMD, CSF2, GTF2H4, MYL1, SYF2, LMAN2, LRP2, GSDMA, H1-6, GTF3C2, POU5F1, SLC5A10, UCN, GAB2, NAA15, DEFB119, FNDC4, KMT5A, CST9, ZNF346, ITCH, ASIP, GCKR, SLC41A1, RSRP1, C20orf203, C12orf43, H1-4, SFN, DNAL1, FAU, SLC17A1, MTRFR, FAM117B, RTBDN, SLC6A12, FAM89B, TRNP1, CDK2AP1, RAB3A, STAC2, TLCD2, FLAD1, BCL7B, SLC22A4, PHLPP2, NAT8, PDLIM4, ZNF311, PA2G4, MAPK7, SLC28A2, TRIR, CDADC1, SLC22A1, IKZF4, WARS1, CPS1, MAP1LC3A, MAPKAPK5, BNIPL, H2BC9, NARS2, TAT, TOP6BL, WDR83, NUPR2, KDM5A, MUC22, LTB, TBL2, NOCT, POM121L2, CAPZA1, YDJC, GCDH, CHPF, DTWD1, ZDHHC24, TRMT1, ALMS1, GADD45GIP1, SPDYC, H3C8, BORCS7, RHCE, BCAS3, MPV17L2, PPP1R11, MIEF2, SLC25A47, PSORS1C1, PDRG1, AFF4, NFE2L2, MXD3, USP19, BRAP, GTF2I, CNNM2, ZPBP2, CCDC87, TTBK1, RAI1, H4C8, DBN1, NFATC1, TMEM50A, NPW, FGF21, RBM4, ZBTB7B, DHRS9, RIN3, FNDC3A, ABCC10, NR0B2, MRTFA, F12, EXOG, HP, PIK3R2, DCAF12, LRRC3C, KATNAL2, ZC3H7B, BLTP1, ST7L, TENT5A, IL4, DMAC2L, SLC17A4, TRIM15, DCST2, RPE, LEAP2, LY6G5C, SLC39A5, ZBTB12, UNC80, ECM2, DUSP11, VPS51, EIF6, LY6G6D, PTPN11, LIPH, DRG2, B9D1, ELF2, TRIM69, TRIM26, CST8, SLC17A3, ACSS2, MICB, SERPINF1, DUOX1, QSOX2, MPIG6B, SREBF1, PHACTR4, RAD50, ABHD1, SMU1, DCST1, NICN1, RAPH1, H3C1, MACO1, ATP1B3, TTLL9, MYBPHL, ATAT1, RICTOR, GPX1, BCAT2, CPNE7, CHCT1, RHOA, USP12, PHKG1, TET1, SLC60A2, TSPAN9, BTN3A2, DEFB118, CCM2L, CAD, PSPH, NUCKS1, BCL2L1, SORT1, TRPC4AP, REM1, EYA4, NELFE, FNIP1, RCC1, RSPH9, TJAP1, HCK, RIMBP3C, SENP2, SMAD3, ENPP3, TFDP2, MAMSTR, RPS26, ICA1L, NCR3, WNT2B, MST1, FYB1, ZFPL1, MRPL11, MPHOSPH9, CAB39L, NPEPPS, NADK2, UBE2L3, PKD1L3, PRR3, RASIP1, MLEC, HSPA1L, PRKAR1A, SHROOM1, EXD1, BTN3A3, TNF, PRMT7, RPH3A, SLC22A3, SGSM3, SREBF2, USP4, OVOL1, DDX50, PAX1, ZNF318, LSM2, GRB7, POLR1C, PMM1, KIAA2012, JMJD1C, CCT8, SAC3D1, NRBF2, CST1, CST4, ATXN2, PATL2, CD93, HSPA1B, IL12RB1, DNAJC8, C2, CLTC, SLC30A3, USP16, UQCC1, DES, RBM4B, SLC29A2, KPNB1, SLC22A5, TRIM38, TBX4, IGF2R, MYPN, PRR30, IFI30, CAGE1, CUX2, GGTLC1, TRIM54, MRPS17, PFN3, CHST4, USP32, SACK1C, KLC3, C9, EEF1A2, MAF1, H3C7, VARS1, PLG, TNRC6B, POLR1H, THBD, MICA, SRSF12, DIO2, FGF7, AHCYL1, FLT3, PTRH2, CDH20, TET2, GNL1, P4HTM, MYL2, NKX2-2, SLC6A13, CDSN, H2BC5, ENSA, CYP17A1, TAF12, H1-2, MED18, LST1, SLC17A2, ITIH4, TENT5B, CYP20A1, NCOA6, LY6G5B, AMOTL2, TRAFD1, MRPS18B, NFATC3, RHD, FOXO3, FARSA, PTAFR, ITIH1, TRIM10, BEST2, TRIM31, RIOX1, NIPSNAP2, ADAM15, H2AC16, ZCCHC10, EVI2A, ZDHHC18, MMP24, PPP1R1B, ALDH1L1, ALDH2, GSS, ATXN1L, LSM4, NSD1, ERCC2, ASIC4, LNPEP, IST1, XRCC6, TXNL4B, SKIC2, TM9SF4, CATSPERH, HMCN2, CST2, OGN, IFT172, TCAP, CLIC1, TP53INP2, IZUMO1, PIGU, GET3, COXFA4L3, PLA2G15, DEFB121, RABEP1, APOM, ACADS, PDE8B, ACVR2B, GPANK1, CTSS, H1-1, DDX41, CUL9, H2AC6, FLII, NT5DC2, OBSL1, SYPL2, OPLAH, PSORS1C2, RPL3L, INO80, TCF23, OGFOD2, FUT1, NF1, MRPS18A, ITIH3, H2BC3, ABI2, ESYT1, P4HA2, ASPN, ZNF322, FRMD8, BMPR2, DUOX2, HNRNPA3, NHERF2, SNU13, ACTN3, PRDX2, DPEP1, ZNHIT2, SPATA31H1, FLOT1, UBE2R2, PPM1G, ARL15, PELI3, BRD3, COMMD7, FZD7, RALY, MLXIPL, SLC25A45, HS3ST6, ARSG, CAPN1, PPP1R18, SRMS, AP1G1, NDUFB10, GGT7, AHR, BAZ1B, ZNF513, RAB42, EFCAB13, MAST3, CCT6A, IL3, SCN5A, RAB26, TUBD1, SEPTIN14, GTPBP2, GSDMC, SCYL1, CHCHD2, ADAMTSL4, ACADL, B4GALNT3, PSMA5, SPINK4, MAS1, TM7SF2, STIMATE, SLC47A1, MMP24OS, PPP1R10, MARVELD3, SSR1, SLC22A7, STOX1, SFMBT1, TRAF7, USP35, NTN5, FUT2, UNC119B, EIF2B4, ATPAF2, DUOXA1, PRRC2A, ACOT1, CCDC63, DHODH, SYCE2, MOV10, ERBB2, CALHM2, EDEM2, MAD2L1BP, MAP3K7CL, DRC3, MGARP, DAG1, OR2J2, CST5, ZNF276, GOLPH3L, OASL, DEXI, NTHL1, NEU1, H4C1, PSRC1, ATP5IF1, IL21, WIPI1, SMARCC2, NUMB, KCTD21, ANKRD11, MAPRE1, MINDY1, PRELID1, NOL4L, BLOC1S6, SYNGR3, GFER, INA, TCTN1, KANSL1L, CCS, H2BC11, HFE, CACNB1, MROH1, HORMAD1, ATP9B, LRRC73, ARL2, SEPTIN8, WDR41, CARMIL1, DBP, ACOXL, ENTPD6, SORD, SNX17, TFAM, DNMT3B, DEFB123, HEATR4, IL13, MYL6B, GDF9, OR2W1, SERPINA1, SHF, ABHD16A, C16orf46, TRIB1, SYNDIG1, SMPD3, PLEC, DPF2, KIF3B, TRIM40, RNF39, WDR83OS, TMEM198, CRIP3, GZF1, ETNPPL, PRPF8, WDR25, ZNF337, IL2, AMT, GSDMB, TIGD3, RGS14, HLA-C, TERB2, CCDC77, ARNT, ALKBH5, CERS2, ACOT6, CELSR2, TBL3, KRTCAP3, SLC22A2, NT5C2, EIF2S2, XYLB, RAD23A, POLR3H, WDR12, LY6G6F, BBS1, BTN1A1, BTN2A2, ACAD10, SQOR, DAND5, SUMF2, C6orf47, TUBB, MUCL3, MAN2B1, NINL, NRBP1, MYL6, DYNLRB1, DESI1, KDF1, GRK6
Column: 13293_2026_973_MOESM2_ESM.xlsb-Table_S7-Unnamed_16

Paper: PMC13548639 (part 2 of 4)
